Paper: PMC7507035 (part 2 of 2)
Gene lists read by software from the paper's tables and supplementary files (Rummagene). Names were converted to human gene symbols, whatever the organism studied; row order is not kept.

Column: EMBR-21-e50446-s012.xlsx-Dataset_EV11-Gene_names
Caption: method enables the unambiguous identification of secreted proteins with high efficiency and quantitative accuracy (**Dataset EV1**)  DatasetEV11  Click here for additional data file
Genes (1767): SKIC3, ACBD3, RAB38, PDIA6, FURIN, SH3KBP1, SNX5, PRCP, PCMT1, KPNB1, SYNGR1, LMAN1, LAMTOR1, TPM1, CUL4B, PPIF, LNPEP, LAMB1, IGFBP7, MANF, PICALM, EIF4E, ANK3, GNA11, CCT8, TRAPPC3, RBMXL1, CELSR2, PAFAH1B1, DNAJB4, HIRIP3, UGP2, TXN2, SLC2A1, NCR3LG1, PRKDC, GNAI3, LGALS3BP, ICOSLG, PCYT2, DTD1, EFNA5, GRB2, CHORDC1, JPT1, ABRACL, TSN, ERAP2, NQO1, S100B, RPS13, CSPG4, ACAT1, AGRN, HIKESHI, COPS3, FUS, MAN1A1, SEC23B, EIF3M, FAHD1, GGT7, PTBP1, PTRHD1, ST8SIA2, FDPS, UBA2, NFU1, ACTN4, NRAS, CTSZ, COPS7B, P4HB, CHCHD4, IMPA1, B3GNT9, SNRPA, ENG, RAB8A, MANEAL, ACTR3, PCDHGC3, MECP2, XRCC6, WDR5, EPS15, ECHS1, STUB1, ATP5F1D, STK10, CRACDL, NCKAP1, SLC44A1, TPR, LAMTOR5, PSMB7, TTLL12, GINS4, UBE2H, EPRS1, TRIM25, LXN, ACAT2, ERH, TBCD, KTN1, ECH1, SLC16A6, CA8, CAD, CDON, DFFA, PACSIN2, CEMIP, WDFY1, MAT2A, HDGFL2, ADPRS, RPL10A, CCDC73, OTUB1, DBI, SEC13, RPL9, RNPEP, CNP, CTSC, NOP58, IDI1, SYNCRIP, DIP2B, EMILIN2, EPB41L2, PTPRU, NOLC1, CNDP2, TYR, DIAPH1, PIN4, CAP1, DDR1, APP, SLC1A3, PLA2G7, SGTA, RBM3, ACP5, MTREX, SDF4, ALB, GLUD1, SUPT5H, POLR2H, BROX, CORO1C, GGCT, FNDC1, PLIN3, AP3B1, RCC2, GGH, GET3, GLA, UBR7, FAM50A, TMED3, PWP1, JAM3, DCPH1, RARRES1, FABP7, FH, ATP6V1C1, RPL23A, PVR, ST3GAL4, NUCLEOLIN, DISC1, SLC7A1, CRTAP, ABCB6, CKAP5, MAPK1, CPNE8, CDK2, ASL, MTDH, NLN, GCSH, GNA13, RPS3, BCCIP, PDS5A, ADAM17, SERPINF1, PPP2R2A, TTYH3, GGA1, GALK2, HEXB, PLD3, UBLCP1, OSTF1, GFPT1, FGA, CLEC11A, TOR1B, DENR, TOM1L1, TMED10, YWHAG, RPL30, LRP6, EIF3L, MGAT5, DCXR, C11orf24, FAM3A, PTK7, MANBA, ADAMTS2, CUL3, HDGF, ARF5, RPS23, SND1, RANBP1, SBDS, APIP, CCT3, PUF60, PLA2G15, UPF3B, RP2, GNB1, DUSP3, MCM2, PSMA6, S100A7A, LAMA2, SPPL2A, ATOX1, CLDND1, RRS1, ACOT7, PTMS, NUDT5, STX12, SMC4, DARS1, MAPRE1, CTSS, DRG1, RDX, RNF13, ATP8A2, ATP6AP2, ABHD14A, DDX42, EXOSC9, FBLN1, EPHA2, ERFE, FEN1, PPIL1, DDX23, RAB10, ZPR1, CLSTN1, LY96, ARPC5, CCS, FLRT2, ENTPD6, MTAP, SPART, ZNF227, CAPZA2, GMPR, SNX3, TWF2, SLC39A6, GPNMB, SCAMP3, RSL1D1, BCAN, CANT1, SUMO3, VPS4B, IFI16, LRP11, ATRN, ATP5PF, WDR26, ADRM1, GOLGA7, MMP15, CAST, HTATSF1, BAG3, PSMD7, PLEKHB2, EWSR1, HIBADH, KPNA3, MDGA1, CC2D1A, PPT1, ATP6V1F, SUMO2, ADAM23, MAP4, B3GALT6, ELAVL1, LMNA, TOLLIP, RPL31, IGSF8, RPL26L1, COPB1, RPL35A, TMEM59, CASP14, SERPINI1, GART, ALDH7A1, FAM234A, PPIH, UFC1, HMGN3, LRP4, ACO2, NDST1, HMCN1, CLNS1A, XYLT2, LRRC59, AHNAK, EIF2S1, TIMP2, DPYSL2, GAPDH, VAMP3, ADAM15, CALD1, LMBRD1, NLGN2, TTC1, PLBD2, NARS1, CTBS, UBL3, RPL14, EDNRB, VASP, MIA3, APOE, RPLP1, DHPS, RABGGTB, TWSG1, ANP32B, TOP2A, RAB14, CLCN6, STXBP3, CAPNS1, EPB41, PTPRZ1, SET, RAP1B, MINK1, C1QBP, IDH2, G3BP2, UROD, PTPN23, GALE, OXSR1, TFRC, CTSF, LINGO1, PYCR3, USP7, CHMP1B, CAPN7, ALAD, LRPPRC, PCBP2, NRDC, PSMB3, RAB35, EFHD2, ECE1, CCDC50, FLRT3, PCSK1N, CD2AP, PRMT5, EEA1, CPD, CCN2, S100A10, WARS1, MYCBP, FUCA1, DLG1, IL10RB, L1CAM, LPL, COPA, SDC1, LDHB, NAXE, AP1B1, FUBP1, VLDLR, RAP2A, MYO5A, REXO2, GYG1, VPS37B, CIRBP, LIG1, ARL13B, ZC3HAV1, MPO, FGFR1, NEDD4, DYNC1I2, PFDN4, CA14, INSR, CD83, USP8, ARFGEF2, DNAJC15, NFASC, SLC1A4, AGA, ATP1A1, UXS1, PCDHB3, PDAP1, ITCH, TYRP1, ARL8A, PTPRJ, IPO7, ROBO1, LRP8, FDX1, COX16, SMC1A, APOA1, IFNAR1, OSTM1, GRN, BCHE, CFL2, SUMO1, OSBP, HMGN1, EIF6, SERF2, CD68, COX6B1, PLEKHO2, HNRNPK, EPN1, BID, SHTN1, FNTA, CCT4, BMP1, LRRFIP2, NASP, ENDOD1, UBE2A, RANGAP1, SERPINB8, SPARCL1, SERINC3, ATP6V1B2, CEP55, OSMR, ICAM1, TNIK, UBAP2L, SWAP70, BTD, DUT, SLC38A10, PIN1, FUCA2, IDE, RPLP2, HSPA2, TUBA3E, CUTA, TUBB3, ADSL, RPS9, CUL1, B4GALT4, APEX1, FXR1, EPHA5, PLSCR1, YWHAH, OPA1, NEO1, PSMD5, PSAP, PPA2, SIAE, HEBP1, NT5DC1, CCDC43, SRA1, PSMD13, PTPRS, AHCY, PROCR, HDLBP, CLCC1, GLUD2, SRSF7, PPP2CA, RALA, SPATA20, SORL1, KREMEN1, AASDHPPT, NOTCH2, KRT6B, SNAP23, VPS26A, POMGNT1, EIF3D, HMOX2, CHMP2A, CS, CHST11, NAE1, PTBP2, SH3GL1, THOP1, PTPN1, BICD2, CPSF6, SMARCC2, SPAG9, AP1M1, DDX17, MAGED2, ELOC, RAN, SFN, GMFB, PSMC1, COTL1, KCNAB2, RASEF, STRAP, APLP1, UBQLN1, RPA2, TAFA5, MCM6, REPS1, MMP14, SMPD1, GLB1, RO60, BASP1, HMGN5, HADH, PLOD2, CTNNBL1, HYOU1, PDGFD, SNRPA1, EEF2, KLK6, MITD1, CARM1, PTPA, SART1, RPL6, RBBP7, ACTN1, CAT, HTRA2, EXOSC2, SEPHS1, ATP6V1A, ANXA6, AHSG, NAPA, PYM1, TPST1, ALYREF, GOT2, DNER, PLXNA1, NME1, LZTFL1, SPOCK1, LUM, RPS16, SF3B3, CBR1, ABTB2, PBDC1, GNPDA2, MFSD12, GALNT7, KIT, CEMIP2, PPP2CB, SSRP1, RCN2, EIF4A2, MYH9, QPCT, FSIP2, PSMB6, SUMO4, FRRS1, ERBB3, HK1, BRK1, APOD, TERF2IP, CDH2, PLXNB2, JUP, LAMB2, GLMP, C5orf15, PSMB1, SSBP1, RRBP1, RALB, SLC6A6, CD2BP2, HIBCH, COX5A, PLEKHA5, ACTR2, PSMA5, CYCS, YIPF3, RNASET2, LGMN, CRELD2, EIPR1, AKR1B1, ITM2C, SRSF9, PAIP1, MIF, BZW2, KIAA1549L, RBP4, FKBP4, PSMD1, IFT25, F2R, MEGF8, UBE2L3, ACTN3, RAB27A, XRN2, PPM1F, HPX, PAFAH1B3, LTBP4, SPARC, GLRX, C12orf57, PPM1L, IST1, GYS1, RPL27, MLANA, HMGA1, RAE1, AIMP1, DCLK1, FZD1, ENSA, AP2A1, PABPC4, G6PD, OAF, SEMA7A, SKIC8, PPP2R1A, HNRNPL, DYNC1H1, PPP6C, FYN, RAB23, ADSS2, SPTBN1, MYH10, IL1RAP, COPE, RPS15, EPS8, ETHE1, GLRX5, CIP2A, STAM, DSG1, COPZ1, NCBP1, TCEA1, TCP1, PCOLCE, CARS1, TMEM106B, ALCAM, DCD, C1R, GATD3, DDX6, CALML5, PSME1, KYAT1, GPM6B, GPRC5B, DDX21, RPS12, IL6ST, BACE2, AFP, HSPD1, ATP5IF1, IGFBP2, ECM1, SDC4, GINM1, SLC29A1, CNTN1, PSMD10, PYCARD, LAMA1, CHST12, SUMF1, POGLUT3, PITPNB, THSD4, NPTXR, SCG2, TCERG1, MAN2C1, LAMC1, RPS24, RPUSD2, TM9SF2, TPD52, SF3B5, FTO, RPL11, ADK, HPRT1, MARCKSL1, AK1, CHD4, ARRB1, CDH19, LGI3, PMM2, PTPRD, NDFIP2, ANXA11, ITGB8, PTGFRN, EXTL2, ARF6, OLFM1, SKP1, P3H1, HNRNPA0, HP1BP3, EXOSC7, PRSS23, ASF1A, CAPZB, ENPP1, CETN2, CADM1, MARCKS, SIRPB1, PACSIN3, RPS28, PSMC4, RPN2, C1orf56, RPL13, PUDP, LYPLA1, SLC24A5, SAFB, SERINC5, MCM4, TSPAN10, PSME2, PCDH1, PRKAR1A, STAT1, GSTM2, DNPEP, COX5B, ACIN1, ADM, SLC39A10, TUBB, FAT1, FARSB, CAPN1, PCDHB5, CYGB, SLC1A5, APLP2, KRT9, COL6A2, IMMT, LRP5, SNRPF, SF3B1, WWP2, LAMA4, AP1G1, ERP44, SPP1, COL15A1, IGFBP6, AZGP1, ST6GAL1, TGOLN2, SERPINB6, KPNA2, UBQLN2, PSMB9, ZYX, HCFC1, DPP7, HUWE1, DNAJC7, PSMD12, TXNDC17, CHID1, PSMA4, DNAJC13, PDIA4, NSFL1C, TWF1, RPS11, PSMG1, NAGLU, GRSF1, CD58, LRRFIP1, LRMDA, AHSA1, JCAD, SFRP1, ARF4, CACYBP, PARP1, OGFOD1, OGFR, NECTIN1, TNFRSF21, IGBP1, ACP6, HDGFL3, TRAP1, BLMH, SRSF1, P4HA1, TALDO1, GUSB, SNF8, TSPAN9, TFPI2, SERINC1, HSBP1, IARS2, SPTAN1, TENM3, EFCAB14, IPO9, GPC2, MELTF, PMEL, MCAM, CLIC1, RARS1, TRIM28, PFN1, PSMC5, SERPINA1, CAPZA1, M6PR, ARPC1B, EEF1D, CCDC102B, CHMP4B, VPS37A, SEMA5A, PGM3, TXLNA, ASPH, ITPA, SIL1, LDLR, CD99L2, COPB2, TMEM87A, LTA4H, RECQL, NIT1, HAGH, FKBP1A, HEG1, HEXIM1, TSPAN4, TPP1, NAGA, PGRMC1, PRPF19, CCT7, B4GALT1, PRKCSH, CHMP4A, LRRC47, STOM, PITHD1, BCLAF1, VPS37C, UBE2I, FABP5, PCOLCE2, USP14, TRIR, NBL1, SOD1, RTN4RL2, CTNNA1, ZRANB2, HEBP2, DCT, CSF1, ATF6, GCLM, CD55, NPC2, MME, PRH1, BUB3, WDR43, CD320, PPP1R12A, DPP9, SMARCE1, GRHPR, MAN2B1, KARS1, SRPK2, HMGCS1, CLU, PIR, CST3, RPS5, LTBP1, NHLRC3, LAMA5, VAT1, CTSB, TATDN1, PSPC1, CRTAC1, GPS1, HGS, KHDRBS1, DNM1L, CAB39, APOB, TIGAR, CBFB, RACGAP1, AK2, VAPA, CTH, ADPRH, RPL8, KRAS, PSMB5, HSPG2, CDC5L, SNRPD3, AP4E1, CPOX, DCBLD1, SUSD5, A2ML1, CC2D1B, STAMBP, LSM3, DCBLD2, EIF5, TMED4, SMC3, HINT2, TSG101, U2AF2, ANXA1, LZIC, SF3A3, GNG12, SRRM1, CD109, SORT1, ETF1, RPL34, PTPN11, DNAJC3, CUL2, SLC39A14, MBTPS1, CEACAM1, RTN4R, PDXP, EHD4, GNPDA1, RPS19, PNN, PPM1G, CHST10, PCNA, PYGL, MAD2L1, SF1, PLXDC2, DHX9, SDCBP, CBX1, ALDOC, NAA25, API5, RMDN1, MTHFD1, CAND1, PSMB4, PEF1, COL18A1, PTGES3, TLL1, ELOB, TMPO, RAB9A, C11orf68, UBE2K, SF3A2, ATP6V0D1, CTPS1, TP53BP1, PLTP, RPL15, LFNG, LSM8, LMNB2, ICE1, RTRAF, SLC45A2, NUCKS1, NPEPPS, PUS7, OSGEP, DNAJB11, CALM3, PA2G4, APEH, PDCD5, SNRPD1, PLAT, PDIA5, TRPV2, PRPF8, ENO1, MKI67, NEU1, RPS17, DNAJB1, ANP32E, RTCB, PAM, PRDX1, SRM, AARS1, UCHL5, ATP5F1B, NETO2, DDB1, HADHB, PSMD11, DIP2C, MAN1A2, HSPA8, METRNL, SERPINA4, TSPAN14, PLEC, PLPBP, AIP, BAG5, ITFG1, GMPPB, FZD6, TNPO1, CRYZ, TSPAN6, TIPRL, YBX1, CSTF1, FAHD2A, RPL19, MET, CTSK, RPS27L, CIAPIN1, CGREF1, ENOPH1, RPS20, SLC16A1, NMT1, EIF3K, PAEP, ANGPTL2, MPI, FREM2, RENBP, RAB7A, QNG1, DPYSL3, WIPI1, SGSH, RAB5C, IRGQ, BPNT2, PLCB3, PCBP1, PLS3, PDCD10, RPS18, IFNAR2, NDST2, CPNE2, FAF1, COPS2, SEMA4C, SHMT1, OS9, VBP1, EDF1, CKS2, CHST14, HSPH1, SLC3A2, TSLIG1, LANCL1, PSIP1, NOP56, CSTB, TTN, ME2, PFDN1, DAG1, SQSTM1, MACF1, MGAT4B, HDDC3, HMGN2, PSMC2, MMP8, LIPA, NUDT21, CTNNB1, PSMD3, ATP1B3, GNAO1, ARSB, IAH1, PSMA3, MATN2, SNX2, SEMA3C, GBA1, TXNDC12, ASAH1, IGFBP4, HNRNPD, TES, COL1A1, IMPDH2, SPG21, EIF2S2, PSMD4, PPIL3, DKC1, CTHRC1, SEMA3A, CCL18, ZFYVE16, CGNL1, PGP, PRNP, ZC3H15, FSTL1, SRI, ADGRA3, PLP1, WDR12, CAPN2, CREG1, NHERF1, HS1BP3, HMGB2, PTPRG, STMN1, NDUFAB1, COPS4, QSOX2, RAB21, COPS7A, BIN1, AGL, CBX3, ADGRG1, CALU, RALY, ANXA7, VPS36, ZDHHC5, ROR1, ABCE1, BKGD, SMPDL3A, CHMP1A, PPP5C, FLOT1, PLOD1, RNH1, SCARA5, XPO1, AP3D1, VARS1, ROCK2, STMN2, TAF15, NONO, PSMB2, NOP2, CNPY2, RAB8B, RAP2C, CD302, A2M, MAT2B, MINPP1, ITM2B, SFPQ, PDCL3, ALDH9A1, SCARB2, BLVRA, NPM1, RRP9, TNFAIP3, SCARB1, IWS1, KIAA0319L, EPB41L3, COPS6, ARPIN, SULF2, CA11, DNASE2, PPIE, CLYBL, METAP2, RUVBL2, CD44, PAICS, DNAJC8, RHOC, GPC4, CD99, PPIC, AIFM1, LARP1, SOD2, DBNL, TYRO3, GLRX3, B4GALT3, VPS35, FTH1, RPS3A, PCNT, DNMT1, NUDCD1, EHD1, EIF2B2, SPR, RPS25, NUDT1, LGALS1, DLAT, ILF2, SNRNP200, UBE2M, GSTM3, HNRNPM, KHDRBS3, SCRN1, CANX, GDI2, ITGB1, RPL36, CCAR2, TRPV3, PAG1, SPINT1, KPNA4, ARPC3, CLTC, USP9X, S100A6, SEC23A, PCDHB16, COPS5, SGCE, PLXNB3, GMPS, ANP32A, TARS1, SCAMP2, AAMDC, CD151, IGSF3, TTYH2, GALNT1, SF3A1, PABPN1, KNG1, DNAJA2, CADM4, B3GNT2, PGLS, ETFA, XPNPEP1, RPL28, RAD23A, TCOF1, SLTM, RAD23B, PRTN3, LRP10, MGAT1, SNX1, PREP, IFI30, SLC31A1, BAX, ATG3, GMPPA, JAG1, CDC37, PI15, PPID, LAMP2, MAN2A1, CHST6, RBMX, UPP1, CHL1, CHPF, FN3K, TIMP1, PCNP, ABCF1, PEBP1, CPNE3, NPC1, GRPEL1, OR7D2, TBCB, PODXL2, GPRC5A, PSMD6, TPP2, CHMP2B, MAVS, SNX12, PRDX3, CLTB, MYH14, ACP2, TIMM8A, TXN, YWHAZ, CZIB, GPI, NCSTN, PPIL4, DDOST, IDS, ISG20, BSG, EIF4B, USP5, EIF4A1, SMS, YARS1, GTF3C3, MFGE8, PSMC3, KCTD12, WBP2, CARHSP1, PMPCA, NAGPA, SCPEP1, MAPRE2, THRAP3, VPS28, TNPO3, IGFBP3, TPT1, YKT6, NAP1L4, GAA, SLC7A2, ADAM10, PTPRM, FIS1, ACTG1, ENO2, PPP4C, CPVL, PGD, RPL22, C1QL1, ILF3, SERPINH1, NPLOC4, SEMA6A, TMEM132A, LASP1, PRKAR2A, CD81, RPA1, PFDN5, STX6, TIMM13, EIF2B1, GM2A, SUGT1, EML2, PSMA2, OCA2, SPESP1, PYGB, GTF2F1, FAH, HSPA1A, STAU1, SZRD1, GPC1, STX7, ISOC1, DDX1, TMEM192, CDV3, RFNG, DYNLRB1, MOCOS, HINT1, LSM4, NHERF2, ADGRL1, NAGK, MIX23, NQO2, EPHA4, SEC22B, RALYL, LMNB1, TUFM, DHX15, PCDHB4, SERPINE2, CLTA, ATF6B, PAXX, DCPS, UBXN7, GALNT2, CD63, PRRC2C, LSAMP, MCFD2, BOC, CLIC4, SLC4A2, CSNK2A2, TNFAIP6, SMYD5, RPL18A, ARPC2, ARL8B, ADA, H3-7, CD200, RPL32, U2AF1, CACHD1, ADH5, VTA1, SEZ6L2, PSMD9, DEK, ASNS, TPCN2, TLN1, RAB32, PRTG, CRK, RPRD1B, APOC1, BCAT2, DCTPP1, DBN1, LAMP1, PCYOX1, EFNB1, KIF2A, RBBP4, RACK1, TSLIG3A, FAM107B, LONP1, AP2M1, CRISPLD1, PARVA, CLN5, NENF, POFUT1, COPG2, PITRM1, DDX24, NUDT9, MDH2, OAT, S100A13, EFNA1, SDC3, HLA-A, DDI2, NUCB1, PGM1, RPS10, QDPR, ARIH1, UCHL3, VPS25, DLD, SAFB2, S100A9, SNRPD2, GDI1, CCDC25, GCNT2, MICAL1, RAP1A, CD47, SPRY2, RPS7, PROS1, FBN2, ARIH2, ESD, RNMT, LRPAP1, HSP90AB1, SLC49A4, HSPA13, SAE1, IL13RA1, NUP37, LYPLA2, CAPRIN1, XRCC5, RCC1, FARP1, GNB2, MYDGF, IKBKG, RPS21, ITIH5, RHEB, PAK2, ITGAV, B2M, GINS3, HTRA1, SEC24A, IGDCC4, EIF3F, BOD1, TBCA, EXT2, CCN1, RPL4, PSAT1, NES, RWDD1, YWHAQ, MAN2B2, CD59, EIF5B, MMP17, LRP1, UBFD1, PDGFRL, NAP1L1, FASN, IGF1R, RPL5, PPP1CA, EIF3B, MEMO1, FAP, NAA10, FAM3C, SNX8, XPOT, SNRPE, TGFBR3, HP, USP39, TM7SF3, NUTF2, ST3GAL1, CHMP5, ME1, SSB, FAM20B, GBE1, PEA15, CLN3, PPP1CC, GDF15, ST3GAL6, XTBD1, RPS6, PSMG2, COL12A1, CSE1L, CPPED1, GOLGB1, CRKL, CSTA, SH3PXD2B, BANF1, PEPD, EEF1G, MAN2A2, MPZL1, TSPAN3, PLXNC1, BPHL, VGF, RUVBL1, MDC1, CLCN7, PFDN2, RPL21, NECTIN2, AMPD2, SUPT16H, UGGT1, THBS1, UBE2V1, KIRREL1, LACTB2, FKBP3, MESD, GCLC, NRCAM, LRRC57, EIF2A, CPNE1, UEVLD, BCAP31, TOM1, ATXN2L, COL6A1, EPHB4, NAA50, MFAP1, LMAN2, LRIG2, SRRT, AAMP, HEXA, PSMD14, ADAM9, PSPH, ARRDC1, KHSRP, IFNGR1, IGF2R, CNN3, GOLM2, RPS8, ACP1, XPO7, GLG1, F11R, HAT1, RPL18, FASTKD3, EMD, ITGA9, PFAS, FKBP9, SEC24C, TAGLN2, PPME1, ROBO2, ALDH18A1, CCT6A, DYNC1LI2, S100A7, GSN, KIF23, ATP6V1G1, CD276, CIAO1, GOLIM4, NCAM1, CTSH, SLC38A2, GAS6, PFN2, EXT1, IL27RA, HNRNPAB, B3GAT3, WBP11

Column: EMBR-21-e50446-s002.xlsx-Dataset_EV1-Gene_names
Caption: DatasetEV1  Click here for additional data file
Genes (1881): STC2, NUDT1, DDX5, DDB1, NIPSNAP3A, SPOCK1, PLXNA1, HNRNPAB, PCM1, RSL1D1, ROBO1, KIF2A, TGFBR3, HPCAL1, GYG1, FKBP7, ICAM1, ACTB, PWP1, NT5E, ACAA2, BST1, GRN, COL3A1, MAN1A1, PSMD4, IGFBP7, MRE11, PLOD1, GNS, MICA, CBX1, SNED1, ADK, APOH, UTRN, ADAM22, TNPO3, ETFB, HIBADH, PDXP, PHGDH, RPL19, HNRNPH3, ATP6V1D, SEC13, STOM, LGMN, CNOT12, CD99, ACAN, COL4A2, PROCR, NAE1, PTK7, CA11, RPL32, MEGF8, NES, NPTX2, HMCN1, SNX6, C1orf56, CD14, DCPS, ME1, FSTL5, COPG1, CLTC, IGFBP5, SDF4, SNX12, SRSF6, FAT3, CDC5L, PTPRM, COL18A1, CHCHD4, FREM2, PGM1, IDH1, NUMA1, XPNPEP1, MTREX, LGALS1, GRSF1, DLST, RCC2, DSG2, CCDC124, CST3, SUMO3, GOLM1, PUF60, NID1, DLL3, COPZ1, TMOD3, CTSA, MGAT2, CASP8, PCDHA4, SEMA4B, SH3BGRL, CLNS1A, FSTL1, MPZ, STAU1, STMN1, ME2, SCRN1, AP1B1, SPPL2A, HDGF, SF3A1, IST1, SRSF1, SPESP1, PEF1, SERPINB8, HMGB2, PDIA4, MGAT5, CRK, RTN4RL1, COL5A2, CRELD2, CDH2, STAT3, HDHD2, SUMF2, FKBP9, PSMC3, PPIA, TIMP3, CYTL1, PPIL3, COPE, SHISA5, NCSTN, DLD, SRSF5, NSUN2, MAN2B1, PRDX3, CLEC11A, YARS1, LPXN, SDC2, PLOD2, COL6A2, FDPS, LMNA, PTMA, DOP1B, BZW2, ITGA1, SEC24A, ADI1, ENOPH1, VARS1, ADAM12, DDB2, MGP, LDHA, SMC4, FAF1, COL12A1, RNASET2, NQO2, ARHGDIA, PSMB2, CHMP4A, HNRNPR, EDIL3, DNAJC10, OGFR, MCM6, CCDC80, EFNA5, ATP6V1F, SET, RCN1, OGFOD1, VCL, CHST14, PPIL1, THRAP3, FST, TPM3, CHMP4B, COL4A5, BRCA2, ARPC1B, TIMP1, ATP6AP2, AKR1A1, P4HA2, GLRX, RPS8, LASP1, CORO1C, BOD1L1, GFPT1, ELAVL1, SERPINE1, ITGB3, ENO2, LUC7L3, RNF213, CSTB, PSME2, DNER, PRKAR1A, PLOD3, CMBL, NAP1L1, MICB, CAV1, RBM8A, PYGL, VTN, EFTUD2, CAMK2D, EIF3G, PSME1, XRCC5, B4GALT1, CLSTN1, RYR1, CD47, GALNT10, SPARCL1, RPS25, SRI, PCDHB11, HNRNPU, LSM8, HS6ST1, FMOD, CD99L2, CBX5, MMP1, TSLIG1, COL1A2, NCAPG, ITGA4, PCDHA1, SNX1, NRCAM, PDE6D, FKBP2, PTPRF, WDR1, FLT1, PLD3, PAK2, SON, PRPF19, TPD52L2, COPS4, SLC39A10, BCAM, PSMD1, GSS, SYNC, CD151, UBE2L3, RPL10A, ERP44, PROS1, S100A1, PSMB6, COL8A1, GSPT1, PPM1G, DPY30, HCFC1, PSIP1, ADAMTS7, CTTN, LGALS3BP, FUCA1, INPP1, DTD1, PPFIBP1, PSPC1, HNRNPDL, KHSRP, CCT4, IGSF8, PTPN11, DEK, TRIM28, TRIOBP, IL1RAP, ALDH18A1, TBCA, ACO2, ANXA5, HEXB, TGM2, MYH9, KARS1, MAPK14, GET3, CTSZ, ACIN1, HEBP2, TRIL, SMARCA4, NRP2, BRK1, RPL34, QPCT, POFUT1, SAE1, SLC2A1, SMS, PPP1CB, BRCC3, PAIP1, ARSB, FLNA, POSTN, EPHA2, PLTP, PTRHD1, NCKAP1, PODXL2, TMEM132A, IL6ST, BIN1, IDE, LOXL4, MTAP, PSMB8, FAM50A, VPS29, PCDH18, EXT2, RCN3, CAPRIN1, METRNL, ALCAM, ALDH16A1, CD74, KRT1, PRPF8, TOGARAM1, RAB14, IPO5, FKBP3, MACF1, RPL28, HSPA13, PTPN12, COPS6, FASN, TXLNA, ADGRG1, ITGAV, PCDH10, ERAP1, RPL11, PYGM, ATP1A2, GMFB, VGF, MYBBP1A, RPS2, SRRM2, TFRC, PSMA4, MET, SHMT2, CCN1, ARPC3, EIF3B, XPOT, CSRP1, STIP1, MAN1B1, SERPINA5, PLCG1, HSP90B1, SGSH, GATD3, HTT, GRPEL1, SMARCC1, TIMP2, ITGA2, NTM, APOE, PRKCSH, COPB2, CUTA, IMPDH2, BUB3, BGN, PTGES3, NLN, PBDC1, NHERF2, PSAT1, CRIP2, EIF3K, TTC13, STUB1, C1QTNF6, SRPX2, AHNAK, MELTF, HNRNPUL1, CRMP1, NAA50, ANKFY1, HNRNPK, JMJD8, XPO1, NRIP1, HSPA1A, RPS18, ALDH1A3, EFEMP2, ALDOC, REEP5, POGLUT3, NGFR, DCD, MAN2A1, PPP5C, TARS1, TPI1, PCDHGC3, KLC1, WDR12, PCDHGA6, NARS1, EIF2S2, HIBCH, PCDHB12, CNPY4, CSDE1, ACAT2, PPIB, STARD9, USP15, ACP5, ASNS, CD63, NRP1, FRRS1, SMARCC2, NIBAN2, HSPA2, SSB, PKM, CPNE3, ATP1B3, SLITRK6, SWAP70, USP39, PDCD6IP, RPL23A, IPO7, SFRP1, SNX3, TXNL1, PTPRS, TXNDC17, MSN, RACK1, EPHX1, RPL35, PIK3IP1, PRDX6, PFKL, PPA1, AGA, MANBA, PRDX2, GLA, TCERG1, PSMC2, CROCC, NACA, RARS1, SEMA3C, TNFRSF21, UBFD1, RNMT, FHL1, SMARCE1, EEA1, IMPA1, SPAG9, RPL18A, S100A6, FAHD1, RPL5, PSMB1, CDV3, ATF6, RNPEP, BST2, SNRPA1, COTL1, PABPC4, RPL15, BCHE, TRA2A, DERA, MARCKSL1, GLB1, FAM3C, FH, CCT2, ARPC1A, GDF11, RWDD1, NIF3L1, GDI1, EPHB2, TCN2, COL4A1, RDX, HSPA4, CACHD1, CCDC50, HEG1, APP, VAPB, KIF5B, ETF1, KREMEN1, PDAP1, HSPA6, DES, VEGFA, ARIH1, PTGFRN, TPM4, H2BC26, TP53BP1, RTCB, ZRANB2, RPS5, LTA4H, SSBP1, ADH5, GOT1, PURB, LRRTM4, SF3B3, CSTF1, UBA1, LAP3, ASAH1, NASP, AKAP12, COX5B, PCDH1, DBI, ATP6V1C1, ATP12A, SUMF1, VCP, PA2G4, CAP2, FBN1, GLG1, SERPINB1, APOD, PSMA6, GGCT, SART3, PPA2, KHDRBS1, KIFBP, AP1G1, EML2, MAT2B, PSMB5, RPS3, SORT1, H2AX, SNCA, ACAP2, SPTBN2, ATP5F1B, CERT1, NAXE, S100A4, CSF1, OGDH, RPLP1, PCDHA2, PRDX5, PCSK5, CRKL, ART3, LRP1, ACLY, RPL7A, SELENBP1, PI15, RPL14, SERPINA3, RNASE1, ADAM9, HSPG2, LRRFIP1, CD36, CD55, ATXN10, C1QTNF1, TFG, ADA, FHL2, MARCKS, ATP2B1, ITGB1, GUK1, ST3GAL6, CALD1, GNPDA1, EIF3A, ADPRS, AK2, PXN, AEBP1, PSMD3, DST, MAPK1, MTDH, SLC39A14, AP2A1, VEGFC, HEXIM1, EPB41L2, CYRIB, SCARB1, PDE1C, GNPDA2, RPS19, NUDC, IAH1, MYL6B, PZP, EIF4E, PRKAR2A, CHL1, PRP4K, RPL31, MTHFD1, HNRNPD, ESD, TSPAN3, FKBP4, EIF4B, RPS12, S100B, ARMH4, YWHAZ, CFH, AIMP1, HLA-C, STAM, ERP29, MDH2, CAPN11, CRYZ, UBA3, APLP2, LRPPRC, CD81, DNAJC8, COPS7A, UBR7, MMP10, TMSB10, DCTD, PNP, CTSS, GNPTG, RPL29, JPT1, RPS24, FGFR1, YBX3, DENR, IFI16, LRP8, HARS1, LAMTOR5, DFFA, MAP1B, ITGA3, EEF2, DPP7, GCLC, APEX1, STMN2, FGFRL1, CPNE1, GLRX3, FLRT3, DNAJC3, DKK3, U2AF2, FAM20C, NPEPPS, RPL3, ABCF1, FSIP2, ASPH, CYB5R2, TIPRL, CORO1B, CD58, MAGOHB, TCOF1, RCN2, HAPLN3, RECQL, LANCL1, GIGYF2, ATP6V1A, YWHAB, MIF, CALR, FLNB, PFDN1, BID, HNRNPA2B1, PSMB3, NPTX1, AP2S1, SPARC, SERPINE2, RGMB, HPRT1, CSTF3, PCDHB13, COPB1, QDPR, WDR26, RSU1, SH3BGRL3, SRP14, TAGLN2, ACSS2, PDLIM5, DYNC1I2, CTNNB1, F2R, SUMO4, CUL1, KCNN4, SF3B1, GLOD4, NEGR1, RBM3, SFPQ, APIP, NAGLU, SEMA6B, RAN, MAP2K1, NUDT21, DDX6, SLIT2, LTBP2, ZMYM3, FLRT2, ECE1, PPIC, SCUBE3, NLGN1, HLA-B, NRBP1, SP100, PCMT1, LIF, MRPL12, AARS1, INF2, SIL1, RAD50, TENM3, PDCD5, TRA2B, GPC6, RANGAP1, FBN2, LAMP1, TNFSF13B, PDLIM7, CDK2, THBS1, GM2A, BKGD, RPL27A, CAPN1, UPF1, SPTAN1, COPG2, UGP2, SNRNP200, LEO1, PTPRK, NAP1L4, SRRM1, CTSB, PYCARD, BLVRB, SGCE, CNP, HNRNPA0, A2M, SATB2, VASP, ANTXR1, GALNT5, BROX, QSOX2, LAMA1, CTNNBL1, MCAM, P4HB, PFDN6, NRXN3, ARCN1, CTSF, CHID1, BTF3, RPL36, NIBAN1, GALNT2, PCOLCE2, EIF2S1, CBX3, SGTA, NUCLEOLIN, KPNA3, MMP14, SIAE, DOHH, RAB7A, NAPA, NUCKS1, MRC2, CPSF1, EIF3J, PCDHB2, GFUS, FCRLA, LRTM3, VWA1, COPS3, RPS27, SNX2, PCDHGA11, NPC2, ARSA, EIF4G2, NPTXR, H6PD, CPOX, SRP9, WDR5, LSM3, CDC37, B2M, HDGFL2, ITIH5, MYH10, RPL9, GLUD2, ALDH7A1, PPP3CA, PAM, NUTF2, APOC1, SUMO2, THBS3, PARP1, IMPDH1, AP2M1, EXT1, PEA15, TWSG1, CSPG4, SERPINI1, CLU, DPP9, PTBP1, AP3B1, CHORDC1, ITGA6, ERH, LGALS3, PPP1R11, PTK2, RNH1, DYNC1H1, IQGAP1, RALY, ZNF207, MRTO4, GSR, SF3B4, ITGA11, PCDH7, CLTA, DNAJC9, MAP7D1, UBQLN2, AK1, ANP32B, PURA, STRA6, SND1, ECM1, TOP1, G3BP1, PLEC, SNRNP70, P3H4, DNPH1, ACTN3, C1QBP, FBXO2, PFN1, PAFAH1B1, ERO1B, LDLR, HINT1, YWHAH, MANF, BCAN, FUCA2, LRRFIP2, RPL13, PGRMC1, MAN1A2, PSMB9, PSMD13, EFHD2, PAICS, ZPR1, EPDR1, STAM2, TKT, MVP, RPL17, PLAUR, ACO1, EXOSC2, GASK1B, PDIA3, GSN, HNRNPL, CDH13, ATP5F1A, TLL1, CASP3, GDI2, SF3B5, AHSA1, CAT, SEMA3B, DNAH5, DKC1, PRCP, RO60, RPS28, RPS15A, MYG1, C3, LAMB1, OSBP, HNRNPM, DCTN2, KPNA4, TSPAN6, LACTB2, SRPX, TP53I3, PRMT5, BPHL, ACTN4, BSG, NCAPD2, COL5A1, OTUB1, LMNB1, SUPT5H, XRN2, GPI, MYDGF, CPXM2, CHST12, PSME3, ST8SIA5, SLC7A11, CIAPIN1, DARS1, RPL21, TGFB2, ANGPT2, QSOX1, PGM3, RPS16, EXOSC7, CAB39, GOLIM4, COL15A1, CCT7, GANAB, PIR, PITHD1, SPINT1, LOXL3, SEC23A, LTBP3, PSMA7, LAMB2, SEC24D, CCT6A, SORL1, SERPINB2, RALA, TMPO, CAST, TCEA1, PCNA, DIAPH1, ROCK2, NUP37, CNPY2, SORD, FERMT3, LAMC1, PSMD2, AXL, MIA3, LMNB2, CRYL1, PCOLCE, ATP1A1, NSF, RPL18, ARL3, PSMA3, LPL, HK1, PCDHB15, IKBKG, DHX15, TFPI, EIF4A2, EPHB3, COPS2, YWHAE, CA12, EIF3M, RAP1GDS1, SDF2, CAVIN1, ATL3, PDXK, CPD, RANBP1, CLIC1, CAP1, RPS20, DDR1, APOB, CSRP2, ISOC1, TF, CUL2, PITPNA, LGI3, AGO2, AP1M1, MACROH2A1, TUBB, SCG2, UQCRH, PABPN1, AKT1, SAFB, TTYH3, PFKP, GPNMB, CD82, PFDN4, RPS3A, CAD, NLGN2, SRRT, BAX, CMPK1, PTPRZ1, CTSH, IRGQ, MTPN, ACTN1, OLA1, PPP4C, EIF3L, CLTB, MATR3, TSPAN14, CAND1, HLA-G, CTSL, EMILIN1, SDHA, FGFBP2, BPNT1, GSTO1, DBN1, PSMA2, PDGFA, MAPRE1, PLXNB2, DPYSL4, CAPZB, BLVRA, CD276, MDH1, TPT1, AIMP2, SEC22B, AHCY, PSMD6, SKP1, TMEM109, TGFBI, PSMC6, NELL1, SPP1, GMPS, IGFBP6, AIFM1, GTF2A1, PAFAH1B3, DUT, EIF3D, SMC3, RPS6, XYLB, NUCB1, MAN2B2, USP5, RTRAF, ANXA6, TPBG, GNB1, DNMT1, CALU, COL6A1, RPL6, PLAT, MYOF, HMGB3, PLBD2, WNT5A, LOXL2, CANX, EDNRB, PFAS, OAF, DDX17, FAH, ARPC5L, IGFBP3, LINGO1, SYNE1, AIP, RRM2, RAD23B, CTPS1, ITM2B, SFN, TPD52, TPMT, HEXA, SF3B2, EMILIN2, MATN2, GBA1, FAP, RPS9, HSP90AA1, CPM, THOP1, ACTL6A, NEFL, PRDX1, ERO1A, EZR, MCM2, HDLBP, SLC1A4, EIF4G1, BAG3, IGF2R, FXR1, ENAH, HMGCS1, MAT2A, CANT1, IDUA, SNRPE, VIM, C1S, GPS1, LSM1, CTNND1, SRGN, STRAP, TNC, CHST1, CTSD, CCT8, GDF15, NUDCD1, PLS3, B3GNT7, EIF4A3, NUDT9, PCNP, HNRNPF, GBE1, DCT, RAB10, FAT1, FKBP10, PGK1, H1-1, MESD, RPS11, SH3KBP1, NAGK, RPN2, SCP2, SERPINF1, CLIC4, ENO1, ATRN, NCAPH, ARF4, CD59, AGRN, ITPA, GSTM3, USP9X, NAMPT, DPYSL3, SLIT1, NTN1, BMP1, PEBP1, ALAD, RPS10, TGFB1, SMPD1, HARS2, FABP7, HSPA5, SDC1, LTBP4, LSAMP, NBL1, PPP6C, TMSB4X, ADSS2, FABP5, EIF3F, RAP1A, HADH, RRBP1, GSTP1, ANP32A, EPB41L3, TPP2, FARSA, C1QTNF5, AKT3, NQO1, GNAS, PARK7, CLTCL1, PGM2, USP7, SEMA7A, DCPH1, CDH6, POFUT4, ITGA5, GOT2, LDHB, TARDBP, RPS27L, ACTBL2, VASN, NEU1, EIF3E, UBE2I, RPS23, RPL38, RPL30, SPART, GLB1L, ALDH9A1, ECH1, EIF3I, CKAP4, SERBP1, SERPINB6, COL9A1, IARS2, MAP1S, TUBB3, YWHAG, FKBP14, CARS1, SNRPA, PCDHGA1, BCCIP, SMC1A, HMGXB3, MOXD1, ITIH6, FNTA, MMP8, YBX1, POMK, FBLN1, BPNT2, UBR4, SMTN, HP1BP3, KCTD15, SUB1, ANGPTL2, PCSK6, DNAJB11, SMC2, HAGH, HSD17B4, CLIP2, PSMD10, H1-0, NFASC, CFL1, HTATSF1, NAA10, UGGT1, MPRIP, RPRD1B, S100A13, AIDA, CLSTN3, PAPOLA, COCH, DSTN, CACYBP, PTMS, CCT5, KIAA0319L, ANPEP, PSMC4, POLR2F, THUMPD1, MGAT1, VIT, ACTR2, GLUD1, SF3A3, YAP1, HYPK, NENF, PSMD14, TWF2, PSMD9, MAP2, NIT2, CBR3, C1RL, SNRPD1, PRMT1, GAPDH, PSMC5, MINPP1, BASP1, WDR77, TXN, SRM, PPCS, KPNB1, PPP1R12A, DDX39A, PPT2, AZGP1, EXOSC9, TXNRD2, PFDN2, COPS5, PREPL, C1R, PAFAH1B2, SUCLG2, DDX1, RPL7, MCM3, DPP3, G6PD, SLC3A2, PPP1CA, ACOT7, ROR1, SEC31A, UBQLN1, TSG101, TALDO1, MMP3, TXNDC5, SYNM, UBLCP1, IGSF3, EIF5, GPC1, CNDP2, TXNDC15, HLA-A, CELSR2, ATXN2L, SOD1, DNASE2, DDAH1, ARPC5, IGFBP2, PPIL4, ATP6V1G1, SSRP1, PFKM, TLN2, ECHS1, CPE, CZIB, RALB, UBA6, TNS3, TLN1, CEMIP, LAMA4, NONO, HMGA1, PFDN5, NIN, IDS, RPL35A, CRIM1, TOR1B, CS, EIF4A1, ADPRH, RBBP4, LAMA5, WASF2, CDH19, HSPA8, PSMD8, CFI, FAM20B, LAMP2, S100A16, CPVL, ADAM17, RAB13, P3H2, YKT6, TMEM106B, SOD3, QPRT, SEMA5A, UBE2K, SOD2, HDGFL3, CD44, GART, COL9A3, PDGFD, AGT, WARS1, ARHGEF1, ADAMTS4, TCP1, B3GNT2, POLR2H, SRSF7, RENBP, TATDN1, OLFML3, SPON2, TPP1, XYLT1, TRAPPC3, RPL12, METAP2, LMAN2, FREM1, USO1, CAPNS1, LNPEP, TMED4, ILF2, ELOB, H2AC21, CFL2, TSPAN9, SNRPF, RAD21, LARS1, ACP2, IARS1, PCBP1, RPL23, COL22A1, RPS15, PCBP2, OXCT1, PHPT1, CADM1, NRDC, TMED9, FTH1, MCFD2, EXTL2, VPS26A, SRSF3, NME1, EIF2B1, SERINC5, TUFM, HNRNPA1, PSMA5, ATIC, CLN5, PDIA6, CBR1, RTN4, RPL27, NUDT5, CAPN2, CCAR2, CTSC, VAPA, TXNDC12, HYOU1, PCDH9, DNAJB9, SCUBE2, PSPH, RPS14, EIF4H, FSCN1, ROBO4, PPIE, TYRO3, KTN1, VBP1, PTX3, PPP2R1A, HLA-DRA, H4C1, PSMB7, RUVBL2, PCSK1N, BLMH, ADSL, RPLP2, UBA2, SUPT16H, COL14A1, GAS6, SDC4, CWC15, ANXA1, FMR1, PLIN3, IFI30, ARHGAP1, BANF1, CPSF6, UBE2R2, ADGRG6, P3H1, MYCBP, FTL, LZIC, EEF1D, NAA25, SLC6A6, COLEC12, CTSO, EPHB4, IFT25, UCHL3, SEMA6A, TBCB, COPA, TGOLN2, SYNCRIP, MMP2, COL19A1, CCDC178, UBA5, UAP1, PSMD7, S100A10, AP2A2, PCDHB5, INHBB, ISLR, MFGE8, SARNP, PTPRG, UCHL5, RPA1, PTGR1, CDC42, PSMD12, CARHSP1, C11orf68, REXO2, H3-7, PTPRU, MAP4, ATOX1, TIPARP, PRKDC, DPYSL2, MGAT4B, CYCS, PAPPA, NSFL1C, CTBS, EHD4, ARMC6, ACTG1, PSAP, PSMB4, PRNP, LRP2, ATP6AP1, TPR, LIPA, PPM1F, HUWE1, NDRG1, CHST11, RCC1, ENDOD1, NAGA, STXBP1, EEF1G, TOLLIP, VPS26B, SAFB2, USP14, LTBP1, STAT1, NMT1, PCDHB6, SERPINH1, ARHGEF2, CNTN4, ALDOA, P4HA1, TNFAIP6, UFC1, GCSH, SRSF2, CADM4, DNAJA1, ADAM10, FUBP1, RRP9, PGD, CD9, PPT1, PCDHB10, SPTBN1, LONP1, CAVIN3, OLFML2A, ENPP2, ICOSLG, CCT3, TXN2, BTF3L4, S100A11, SMPDL3A, JUP, SEMA3E, WDR44, MAPRE2, H1-2, VPS35, NPM1, NECTIN1, UBE2H, SCARB2, KIRREL1, ACBD3, KHDRBS3, ILF3, RPL4, TSN, SSC5D, SUSD5, RAP1B, TMED10, PGP, SRSF9, PCDHB4, SNRPB2, THBS2, PMEL, VLDLR, ANP32E, VAT1, YWHAQ, ELOC, PYGB, MOV10, PPP1R7, CLIP1, ANGPTL4, IPO9, CGREF1, MMP17, PSMA1, NT5DC1, RPS7, ATP6V1B2, ANLN, ADAMTS1, CEP170, TAOK3, LAMB4, VCAN, SEMA3A, LMAN1, CD33, EEF1B2, CRTAP, SF1, FHL3, EIF6, AAMP, L1CAM, GAA, HNRNPA3, AP2B1, ANGPT1, PSMC1, HSPD1, AASDHPPT, NPM3, API5, CD109, FUS, PCDHGC5, RBBP7, SF3A2, JAG1, DDAH2, ACTR3, ARPC2, HTRA1, PSMG1, TSPAN4, PCDHA5, PSMD11, DPYSL5, STK10, MBTPS1, PRSS23, GMPR2, GGH, PDHA1, HNRNPH1, APEH, UBXN1, SDCBP, HSBP1, NEO1, KANK2, PRDX4, GLO1, PEPD, TWF1, CTNNA1, SLC5A3, PREP, PTPRJ, ST3GAL4, DNPEP, PGLS, CNN3, DAG1, UROD, TAF15, EIF5B, HSPB1, GALNS, SLC1A5, ZYX, PVR, IFNAR2, AKR1B1, HSPA9, G3BP2, XRCC6, RPS21, LAMA2, SUMO1, PACSIN2, DHX9, GALNT7, YTHDF2, COLGALT1, COPS8, AMPD2, GRB2, SORCS1, APLP1, ABHD14B, RPL8, CPPED1, MAGED2, DCUN1D1, DBNL, LRPAP1, RAD23A, CSE1L, MDK, HMGN1, CTHRC1, RUVBL1, DCTPP1, SAAL1, UXS1, BTD, EPRS1, TTR, RPS13, SNRPD3, H1-5, CPQ, SNRPD2, HSPH1, NCAM1, DCBLD2, PITPNB, RPL24, TOP2A, PCDHB14, OXSR1, SRSF4, MYH14, PSMD5
